Paper: PMC5124576
Gene lists read by software from the paper's tables and supplementary files (Rummagene). Names were converted to human gene symbols, whatever the organism studied; row order is not kept.

Column: fphar-07-00448.nxml--Target
Caption: 2010; Kim et al., 2015 and Akt (Lou et al., 2011; Hu et al., 201**4**)  Effect of the active constituents on molecules in JAK/STAT pathwayJAK1JAK2JAK3STAT1STAT3STAT5STAT4STAT6Tyk2Src-PAktPI3KmTOR
Genes (7): JAK1, JAK2, JAK3, STAT1, STAT3, STAT4, STAT6
